Paper: PMC8329169
Gene lists read by software from the paper's tables and supplementary files (Rummagene). Names were converted to human gene symbols, whatever the organism studied; row order is not kept.

Column: 41418_2021_765_MOESM2_ESM.docx-0-Antibody
Caption: digested for 30 min (37 °C) with Liberase™ (50 µg/mL; Roche) and DNAse I (**1**)  Supplementary Table 1
Genes (16): CD19, CD4, ITGAE, CD24, CD86, FLT3, KIT, XCR1, CD80, CSF1R, ESAM, BST2, PTPRC, IRF4, FCGR1A, IRF8

Column: 41418_2021_765_MOESM5_ESM.xlsx-Tabelle1-List_of_genes_deregulated_in_c-Jun_JunB_AND_Batf3_deficient_cDC1_Related_to_Figure_5f
Caption: compared our RNA-Seq data to published microarray data of Batf3−/− cDC1 (Batf3 genes) and Irf**4**  Supplementary Table 4
Genes (101): TLR3, NRP1, GCNT2, ADCY9, GPSM2, IL2RG, TLR1, FGD6, SNX21, FLCN, TNFRSF13C, AFF3, CD22, PTGER2, KRT80, CNR2, ARSB, SMPDL3A, LPAR6, SMAD7, SPIC, PKD2, FZD1, DENND2D, TIFAB, SHROOM4, SLC67A1, TIAM1, ANXA3, PDE3B, XDH, PIK3IP1, ENPP4, JDP2, RAP1GAP2, DKK3, DDIT4, FCER1G, DIP2C, TNF, XCR1, NDRG1, FFAR4, IGF2R, SPP1, PPEF2, ATRNL1, NCF2, TRABD2B, GNG12, MS4A4A, GALNT3, AGPAT3, PLAUR, EMILIN2, SERPINB8, IPCEF1, DBN1, CEP70, ITLN1, RSAD2, FAM149A, LIMA1, LY6E, IDI1, TIMD4, EHF, DGKK, PPARG, TNFRSF13B, MFHAS1, SNX22, ADCY4, PGLYRP1, CCR9, IRF4, RUNDC3B, ADGRE1, RALGDS, OCSTAMP, SLC25A24, NXPE4, MEX3B, LDLRAD3, CLDN1, RFTN1, HPGD, CLTRN, PHKA2, GPR162, CD99L2, PLCE1, SH3PXD2B, MARCKSL1, KLF4, CD80, PI4K2A, IL13RA1, FGR, UBE2L6, PLPP1

Column: 41418_2021_765_MOESM6_ESM.xlsx-Tabelle1-List_of_genes_deregulated_in_c-Jun_JunB_deficient_AND_Irf8_low_versus_high_cDC1FL_Related_to_Figure_5g
Caption: genes [28, 49]. Among others, transcripts for the cDC2-associated TFs Irf4, Klf4 and Ehf [**5**]  Supplementary Table 5
Genes (88): PI4K2A, SHROOM4, AOAH, GCNT2, MS4A4A, SLC7A11, IL2RG, SORL1, L1CAM, IL13RA1, CSF3R, FHL3, CST7, TNFRSF21, SH3PXD2B, MS4A7, CLTRN, RIGI, GPNMB, OAS2, ANXA3, SLC2A3, AGPAT3, DIP2C, GALNT3, CD300A, TRPS1, KLF4, FUT7, ARSB, RASSF4, RSAD2, SLC37A2, ADGRE1, FAM149A, SERPINB8, ARHGEF18, OCSTAMP, XCR1, ATP1A3, FZD1, ITGAM, CFH, IGSF6, RALGDS, FGR, NXPE4, SMPDL3B, EMILIN2, SELL, DHRS3, EHD4, FCER1G, GCNT1, RTP4, DOCK4, DOK3, FGD6, P2RY13, PIANP, ATP6V0A1, HPGD, IRF7, PLCE1, CD81, CCR2, PLPP1, TLR3, MAPK11, IL17RA, C3, CLDN1, ITGAX, TLR1, TNFAIP2, CTSE, SPP1, PECAM1, TNF, PLAUR, CD300C, SLC43A2, PHGDH, IPCEF1, NCF2, HEG1, WLS, SPATA13

Column: 41418_2021_765_MOESM6_ESM.xlsx-Tabelle2-AGPAT3
Caption: genes [28, 49]. Among others, transcripts for the cDC2-associated TFs Irf4, Klf4 and Ehf [**5**]  Supplementary Table 5
Genes (87): TRPS1, NCF2, RTP4, CD81, TLR3, NXPE4, DIP2C, FGR, OAS2, FCER1G, ITGAM, RALGDS, SH3PXD2B, GCNT1, OCSTAMP, CLDN1, SPP1, HPGD, ITGAX, EHD4, FGD6, DOK3, GPNMB, SMPDL3B, ATP6V0A1, SLC37A2, PI4K2A, FAM149A, PHGDH, SHROOM4, TNFAIP2, RASSF4, CST7, FUT7, PECAM1, SORL1, C3, MAPK11, SLC7A11, GCNT2, EMILIN2, FHL3, KLF4, AOAH, WLS, MS4A7, ATP1A3, PIANP, CCR2, ADGRE1, SPATA13, ANXA3, CTSE, CLTRN, IL17RA, IPCEF1, TNFRSF21, TLR1, HEG1, CSF3R, FZD1, ARSB, P2RY13, IGSF6, PLPP1, RIGI, XCR1, MS4A4A, TNF, L1CAM, CFH, RSAD2, SLC2A3, DOCK4, DHRS3, IL13RA1, CD300C, SLC43A2, ARHGEF18, SELL, CD300A, GALNT3, PLAUR, SERPINB8, IRF7, IL2RG, PLCE1
